Gene lists read by software from the paper's tables and supplementary files (Rummagene). Names were converted to human gene symbols, whatever the organism studied; row order is not kept.

Genes (6): CCL22, CCN1, CXCL10, FN1, GAPDH, IL6
Column: fonc-12-901922.nxml--Genes
Caption: with 95°C for 12 s and 62°C for 40 s. Primers were showed in **Table 1**  Primer sequences used in qRT-PCRIL-6CXCL10FN1CCL22CCN1GAPDH

Paper: PMC9249354
